Paper: PMC11245064
Gene lists read by software from the paper's tables and supplementary files (Rummagene). Names were converted to human gene symbols, whatever the organism studied; row order is not kept.

Column: media-1.docx-0-Locus
Genes (30): DNMT3A, ELMO1, STAT4, CRB1, ST8SIA4, IL12RB2, KANSL1, TNPO3, PHRF1, TMEM163, GAK, RIN3, NFKB1, SLC15A2, CD40, INAVA, AHNAK2, ARHGAP31, CD226, IL12RB1, PLCL2, ATXN2, ITGB8, CD58, RARB, TNIP1, IKZF3, SPPL3, UBLCP1, FCRL3

Column: media-1.docx-1-Locus
Genes (39): TNIP1, IKZF3, MANBA, PXK, CLEC16A, MMEL1, FCRL3, RARB, TNFRSF1A, NDFIP1, TMEM163, NAA25, IL12RB1, PRDX5, RAD51B, IL12RB2, CD247, DNMT3A, INAVA, UBLCP1, PLCL2, GAK, SLC15A2, KANSL1, ARHGAP31, CSK, POU2AF1, ITGB8, CD58, PHRF1, RIN3, ATG5, PPHLN1, TNPO3, SPIB, STAT4, ELMO1, TYK2, SPPL3

Column: media-1.docx-2-CHR_1; media-1.docx-2-Credible_set_locus
Genes (29): SPPL3, DNMT3A, AHNAK2, PLCL2, STAT4, CD58, IL12RB1, CD40, UBLCP1, KANSL1, ATXN2, SLC15A2, ST8SIA4, GAK, IL12RB2, ELMO1, TNIP1, RIN3, ITGB8, INAVA, NFKB1, FCRL3, IKZF3, TNPO3, RARB, CRB1, TMEM163, CD226, ARHGAP31

Column: media-1.docx-6-Gene
Genes (10): AKT1, SPPL3, ERAP2, ANP32B, PLD4, TNPO3, CD40, ERAP1, IRF5, IL12RB1

Column: media-1.docx-8-GENE
Genes (222): MFSD2A, ZC3H7B, IFNGR2, NAA25, DENND1B, PDCD2L, IL24, PLEKHM1, IRF5, CCL21, NVL, ERBB2, CD3G, UPB1, FAM193A, DPEP2, MANBA, IL7, GRB2, SELL, ZNF48, MAPKAPK5, ARHGAP27, OGFOD2, PIKFYVE, UBE2L3, CD58, IL12RB2, MAST3, CDH15, CD86, PDE4C, STAT4, FIRRM, SPPL3, FOXP1, CLBA1, CDCA4, SAAL1, PTDSS2, WDFY4, KPNA4, TBC1D10B, CD40, PCGF3, YDJC, IFT80, PDHX, KDELR1, MFSD6, PLPBP, FUT2, ITGA1, OSER1, TMEM175, ZC2HC1A, TSPOAP1, MIEF1, BCL9L, MED1, NFKB1, PAX8, SEPTIN1, UBE4A, TRIM14, CDC37, HIBCH, GPI, OPN1SW, ALOX15B, UBA2, MTMR3, RANBP10, KANSL1, TMEM86B, FYN, HECTD4, DNAJC14, TSNAXIP1, NEMP2, ENKD1, IL10, DUS2, SCYL3, SLC25A19, ARL14, CENPE, DNASE1L3, NCAPH2, ITGAM, CTDSP2, TRIM59, APIP, GFOD2, POU2AF1, CX3CR1, CTSH, RGS14, RNF145, GOLGB1, RASGRP1, MIF4GD, PNMT, TCAP, TOB2, IFNAR2, STARD3, TLCD3B, TNPO3, FCRL3, DDX55, CLEC16A, NAB1, HNRNPLL, IL2RA, SHE, INAVA, IL12A, PHLDB1, NIPAL3, ST8SIA4, IKBKB, ERAP1, LIMK2, NR1H2, ALDH2, KPNB1, HCLS1, IKZF3, WNT3, ARL6IP4, ITGB8, PSMD3, IL12RB1, NSF, CXCR5, PPM1L, TTC34, SERBP1, DMXL1, DOC2A, TFDP2, AHNAK2, ERAP2, MPHOSPH9, CCDC180, NDST2, ZNF701, GGA3, SLC22A31, TSFM, TXK, ZC3HAV1L, PITPNM2, MB21D2, LMAN2, TEF, RAB2A, ANKRD27, UBLCP1, ATP5MG, MPV17L2, ATP6V0A2, RMI2, LRRC3C, SMC4, TEC, LNPEP, GAK, ARHGAP31, TBX21, PLCL2, TNIP1, TNFAIP3, IL12B, CATSPERZ, NANS, SIK2, EPS8L3, HIVEP3, H6PD, CALU, LAMTOR3, TBKBP1, EXTL2, RPS6KB1, ICAM1, LMAN1, DNMT3A, PACSIN3, RHPN2, SCHIP1, HAUS8, PLD3, MAPT, GPATCH1, MYBPC3, ELMO1, SELE, MED24, PHRF1, DAPP1, CLC, DPEP3, RIN3, DEAF1, MAP3K8, PGAP3, CRB1, CD33, CRHR1, TAOK2, ICAM3, ATF4, SPPL2C, METTL18, DDX6, NPEPPS, IQCN, FBXL20, ATXN2, ANP32B

Column: media-1.docx-8-SYMBOL
Genes (224): IFT80, ALDH2, MPV17L2, CLC, NFKB1, RHPN2, ANP32B, UBA2, GFOD2, SLC22A31, ICAM1, HIBCH, TTC34, METTL18, NPEPPS, NIPAL3, MB21D2, ZNF701, SCYL3, OSER1, H6PD, GRB2, SERBP1, ZC2HC1A, HNRNPLL, SAAL1, KDELR1, LMAN1, RANBP10, DNAJC14, APIP, CD58, ITGA1, DENND1B, PLPBP, ZC3H7B, PGAP3, MAST3, PHRF1, TOB2, DPEP3, TSFM, KPNB1, CXCR5, STARD3, INAVA, ERBB2, IQCJ-SCHIP1, FBXL20, RASGRP1, WDFY4, CCDC180, CTDSP2, PAX8, TNPO3, CTSH, UPB1, CLBA1, SELE, TNFAIP3, IRF5, CATSPERZ, HCLS1, GPI, RAB2A, UBLCP1, RMI2, TSNAXIP1, TNIP1, IFNGR2, ARL6IP4, HIVEP3, TEC, WNT3, KPNA4, FYN, CX3CR1, MAPT, TMEM86B, LMAN2, MED1, ATP5MG, GGA3, TLCD3B, PTDSS2, GPATCH1, ENKD1, CALU, GAK, DNMT3A, NAB1, PSMD3, CENPE, IL7, NR1H2, SCHIP1, PACSIN3, CD86, MED24, ZNHIT3, ATF4, TCAP, TSPOAP1, PLCL2, NVL, BCL9L, IQCN, NDST2, ITGB8, RIN3, SPPL2C, PDCD2L, UBE4A, DNASE1L3, CLEC16A, OGFOD2, TEF, DDX55, PCGF3, IKZF3, NANS, CD40, RNF145, MYBPC3, PIKFYVE, FAM193A, RPS6KB1, TFDP2, SMC4, DOC2A, FCRL3, DMXL1, PHLDB1, LAMTOR3, FOXP1, MIEF1, UBE2L3, FIRRM, PDHX, CD33, KANSL1, SLC25A19, ZNF48, NAA25, GOLGB1, RGS14, MFSD2A, SELL, MAPKAPK5, ERAP2, TBC1D10B, PDE4C, ARHGAP31, DAPP1, DEAF1, MIF4GD, DDX6, ATP6V0A2, IL12RB1, IL12RB2, LNPEP, ERAP1, ZC3HAV1L, CCL21, HECTD4, HAUS8, IL2RA, NSF, ALOX15B, ANKRD27, CDC37, IL12B, CRB1, NCAPH2, PITPNM2, IL10, MANBA, SCO2, ARL14, ELMO1, IL12A, LIMK2, CDH15, AHNAK2, EPS8L3, OPN1SW, PLEKHM1, SIK2, DUS2, TBX21, ATXN2, TMEM175, NEMP2, PLD3, CDCA4, ICAM3, IL24, TRIM59, TBKBP1, MPHOSPH9, SPPL3, SHE, ITGAM, TAOK2, LRRC3C, MAP3K8, CRHR1, TRIM14, IKBKB, TXK, ARHGAP27, PPM1L, MTMR3, PNMT, EXTL2, IFNAR2, ST8SIA4, YDJC, STAT4, DPEP2, CD3G, POU2AF1, FUT2, MFSD6

Column: media-1.docx-9-Ensembl_gene_ID; media-1.docx-9-Gene_symbol
Genes (64): TNIP1, GAK, C16orf86, CD5L, DPEP2, CCDC88B, TNFSF4, SOCS1, GPR137, ARHGAP31, ARHGAP27, FCRL2, PSMB10, FCRL4, SH2B3, TRAFD1, IL12RB2, CD40, IL12RB1, PLCL2, PLD4, CD80, DUS2, RIN3, HCLS1, ILDR1, IL12A, CTRL, NFATC3, CARMIL2, IRF7, ELMO1, NFKB1, OASL, RNF145, CD226, PTPN11, RPS6KA4, RMI2, STAT4, CD58, ZPBP2, GSDMB, STH, ERAP1, IRF8, IL12B, IKZF3, POGLUT1, FCRL1, NAB1, CLEC16A, ARL14, TNFSF11, CAST, ST8SIA4, INPP1, KIF21B, FCRL3, DNMT3A, DENND1B, IRF5, EAF2, ITGB8

Column: media-1.docx-10-Target_Gene; media-1.docx-10-Target_Gene_Ensembl_ID
Genes (14): CDH22, ACADS, ZBTB42, PLD4, CEP170B, CFAP263, CLBA1, WFDC10A, SLC12A5, AHNAK2, CSNK2A2, MMP9, CD40, NCOA5
